Paper: PMC7073090
Gene lists read by software from the paper's tables and supplementary files (Rummagene). Names were converted to human gene symbols, whatever the organism studied; row order is not kept.

Column: ijms-21-01438.nxml--Gene
Caption: Carlsbad, CA, USA on a BioRad CFX384 Real-Time System. Primer sequences as follows (in **Table 2**)  Primer sequences for intestinal regional expression and tight junctionsCD147CDX2CA2SATB2GATA6MCT1LGR5ZO-1JAM-AECAD
Genes (8): BSG, CA2, CDH1, CDX2, GATA6, LGR5, SATB2, TJP1
